Paper: PMC3567175
Source: Rummagene, which extracts columns of genes from supplementary tables. Genes are given as human symbols even where the study used another organism, and not in the table's order.

Column: pgen.1003266.s010.doc-0-Nearest_Gene
Caption: the corresponding SNPs or any surrogate (r2>0.5) were not available in our data set (**Table S7**)  Association of SNPs reported by Gudmundsson and colleagues in our dataset. The table shows the association results for SNPs reported by Gudmundsson and colleagues [32] with TSH and FT4 levels available in our data-set. When the same marker was not available, we reported a proxy (r2>0.8) and the relative r2. StdErr, standard error. Loci reaching genome-wide significance in our data set with either the same SNP or a proxy are highlighted in bold.(DOC)  Click here for additional data file
Genes (20): CAPZB ELK3 FGF7 FOXA2 FOXE1 IGFBP5 INSR ITPK1 MBIP NFIA NKX2-3 NR3C2 NRG1 PDE10A PDE8B PRDM11 SIVA1 TPO VAV3 VEGFA

Column: pgen.1003266.s006.doc-0-Unnamed_0
Caption: vs North American, and this difference remained significant after Bonferroni correction (P = 7.0.9×10−4) (**Table S3**)  Heterogeneity analysis of South European vs North American cohorts. The table shows the results of the two meta-analyses carried out in studies of South Europe and North America individuals, respectively. For each meta-analysis, we report the frequency of the effect allele (FreqA1), the effect size and the corresponding standard error (Effect, StdErr), the combined association pvalue (P), the pvalue for heterogeneity between studies (Het P), and the number of samples analyzed (N). The last two columns report the pvalue for differences of the effect size estimated in the two groups, and the total number of samples analyzed.(DOC)  Click here for additional data file
Genes (21): AADAT ABO CAPZB DIO1 FGF7 FOXE1 GLIS3 IGFBP5 INSR ITPK1 LHX3 MBIP NFIA NR3C2 NRG1 PDE10A PDE8B PRDM11 SASH1 SOX9 VEGFA

Column: pgen.1003266.s007.doc-0-TSH_associated_markers
Caption: and GLIS3 the TSH-elevating allele appeared to be associated with decreasing FT4 levels (P<0.05, **Table S4**)  Association results for TSH and FT4 overlapping loci and their involvement in the negative feedback loop. The table shows the association results for all independent TSH (top panel) and FT4 (bottom panel) associated SNPs with FT4 and TSH levels, respectively. Effect sizes are standardized, so they represent the estimated phenotypic change, per each copy of the effect allele, in standard deviation units.(DOC)  Click here for additional data file
Genes (20): AADAT ABO CAPZB DIO1 FGF7 FOXE1 GLIS3 IGFBP5 INSR ITPK1 LHX3 NFIA NR3C2 NRG1 PDE10A PDE8B PRDM11 SASH1 SOX9 VEGFA
